Paper: PMC12427866
Source: Rummagene, which extracts columns of genes from supplementary tables. Genes are given as human symbols even where the study used another organism, and not in the table's order.

Column: cells-14-01321.nxml-Table_3-Target
Genes (8): AKT1, CCN2, FGF2, HDAC4, IFITM1, IGFBP2, NOS1, TP53
